Paper: PMC7861055
Source: Rummagene, which extracts columns of genes from supplementary tables. Genes are given as human symbols even where the study used another organism, and not in the table's order.

Column: table1.docx-0-Genes
Caption: Click here for additional data file
Genes (6): ALDH2, DMD, GAPDH, PRUNE2, SORBS1, TIMP3
